Paper: PMC8865296
Gene lists read by software from the paper's tables and supplementary files (Rummagene). Names were converted to human gene symbols, whatever the organism studied; row order is not kept.

Column: KRNB_19_2024031.nxml--B
Caption: **Table 4**  Multi-exon skipping events. Experimental reports of mutations that cause multi-exon skipping compared to background splicing predictions. Genes are listed in column B and the experimental results are listed in column C and also column F. Snaptron data is compared in columns D, E and G to I. For shading see textSnaptron dataGeneLAMP2ALAMP2BLAMP2Cp67-PHOXPKLRATP7ACOL5A1HPRT1ALDH3A2ATMCAPN3ECHANTRK1SEDLWT1BTKKCNQ1BRCA1BRCA2DMDSLC35A1FGASTK11COL7A1FBN1
Genes (21): ALDH3A2, ATM, ATP7A, BRCA1, BRCA2, BTK, CAPN3, COL5A1, COL7A1, DMD, FBN1, FGA, HADHA, HPRT1, KCNQ1, NTRK1, PKLR, SLC35A1, STK11, TRAPPC2, WT1
